Paper: PMC8637682
Gene lists read by software from the paper's tables and supplementary files (Rummagene). Names were converted to human gene symbols, whatever the organism studied; row order is not kept.

Column: WJH-13-1512.nxml--Unnamed_2
Caption: synthetases (ACSSs) are involved in the activation of microbiota-derived SCFAs, such as acetate and propionate[**1**]  miRNA and compounds targeting acyl-CoA synthetasesACSL4/ACSL1ACSL4ACSL1/ACSL4/SCD1ACSL1ACSL5ACSL1/ACSL3/ACSL4 and ACSL51FATP2FATP5PPARα
Genes (5): ACSL1, ACSL4, ACSL5, SLC27A2, SLC27A5
